Gene lists read by software from the paper's tables and supplementary files (Rummagene). Names were converted to human gene symbols, whatever the organism studied; row order is not kept.

Genes (177): ACAD9 CD1E MUTYH GSTM4 SF3A1 B3GNT2 TMEM87B HMGN2 UGDH RMI1 SPPL3 SNX15 SCUBE3 POR SBF2 CCRL2 KCNQ1 BDH2 BAK1 RPS6KB1 FOXO1 MBD5 NCDN GPX5 NUP43 EVI2B BBS1 ITGB3 ITPR3 CDK6 MASTL RBM4B CISD2 ZP3 RBM4 STMN3 GRINA NDUFS3 PEX7 ULBP1 TRIM27 DEF6 ZFP90 MAP3K5 SUFU GINS2 GSTM3 CHD7 RAB11FIP4 TAF11 ZNF76 AKR1A1 RBM14 NBEAL2 TSPAN32 SCAP ZNRF3 MMACHC CNNM2 RAD51C BTN2A1 SETD2 MRPS31 GPBP1L1 CDC42 UBE2R2 BTN3A1 PELI3 CORO1B NF1 TESK2 MAP3K11 RTEL1 TRIM37 RPS6KA1 RFC1 ICAM3 PTPN23 NUP205 YME1L1 GSTM5 SEC14L2 LTBP3 ULBP2 SMG6 STYXL1 TTC28 CCR3 TIPE3 TBKBP1 KIF9 ICAM5 GPX6 MAP4 BTN2A2 ADGRF5 UBE2E3 CYP19A1 ACBD5 NR1H3 BTN3A2 RYBP ABT1 CNEP1R1 RRAS2 DHDDS SEC14L3 CELF1 PSEN2 MCM6 CDH1 IQGAP1 ANAPC1 LTF SFXN2 CYRIB HNRNPK ORC3 SLC12A7 TREX1 PLEC SEMA4B PPARD APOA5 CCR5 NFX1 CCS NUP160 GSTM2 ZKSCAN3 MYBPC3 NOLC1 XBP1 MADD PPARG ZNF143 FLI1 CD1B OMG UQCR10 SPTBN2 RPH3A TYK2 MAST2 HNRNPAB SLC7A5 MAF1 KIF27 FKBP5 BUB1 CATIP ZPR1 BCL2L11 CD1A PARP10 C1QTNF4 ERG RUNX1 ZFPM1 COQ8A GSTM1 LRFN4 TBC1D10A ACOXL BTN3A3 LRRC41 TFAP2E MYB PSMB2 PHYKPL NPAS4 CIB1 GNAI3 ZBTB46 E2F2 NFKB1 PTPRJ
Column: 12864_2024_10293_MOESM10_ESM.xlsx-Table_S17-Table_S17_For_each_gene_difference_between_the_two_eQTL_position_in_European_and_East_asian_ancestry

Genes (48): HBG2 OR52A1 HBD OR51E2 S100A3 HBG1 RPL6 S100A4 LUC7L OR52K2 OR51E1 PCDH15 OR6N1 OR6N2 ANK1 TXNDC17 MAN1A2 OR51B6 OR52E2 S100A5 GNAT3 HBE1 GPA33 FLG OR52A5 HRNR CHP1 TUBB1 CD1D OR51A2 OR52H1 OR51D1 HBS1L S100A6 OR51L1 CD36 PITPNM3 MAP4 FCRL1 OR51V1 HBB OR52I2 OR51S1 OR51T1 OR52J3 PTH1R CORIN TRIM5
Column: 12864_2024_10293_MOESM11_ESM.xlsx-Table_S18_-_Genes_AFR-Table_S18_Functional_annotation_of_genes_associated_with_SNPs_detected_by_the_joint_test_only_in_AFR_population

Paper: PMC11022331
